Source: Rummagene, which extracts columns of genes from supplementary tables. Genes are given as human symbols even where the study used another organism, and not in the table's order.

Genes (8): FGF2, FGF4, IGF1, IGF1R, MYF5, MYF6, MYOD1, MYOG
Column: main.nxml--Unnamed_0
Caption: MRF4 initially (d 10 and 14) when compared to the control (P < 0.05, **Table 2**)  Effects of in ovo probiotic supplementation on myogenic gene expression in the pectoralis major muscle of broiler embryosGeneMYF5MYODMYOGMRF4IGF1IGF1RFGF2FGF4

Paper: PMC10209014
